Paper: PMC8989986
Gene lists read by software from the paper's tables and supplementary files (Rummagene). Names were converted to human gene symbols, whatever the organism studied; row order is not kept.

Column: 41598_2022_Article_9840.nxml--Unnamed_0
Caption: to identify the potential biomarkers of those DEGs. We found 416, 605, 556, and 7**2**  Measurable common biomarkers in inflammatory skin diseasesACRAPOEASIPCRISP1DKK1IL12BIL9MANFMDKNRTNPCSK5VEGFC
Genes (12): AMH BMP2 BMP4 CAV1 CCR2 CNR1 EDN1 GH1 IL15 IL7 TNFRSF8 TNFSF15

Column: 41598_2022_Article_9840.nxml--Symbol; 41598_2022_9840_MOESM8_ESM.xlsx-Common_with_positive_FC-Symbol; 41598_2022_9840_MOESM8_ESM.xlsx-Z-score_average-Symbol
Caption: to identify the potential biomarkers of those DEGs. We found 416, 605, 556, and 7**2**  Measurable common biomarkers in inflammatory skin diseasesACRAPOEASIPCRISP1DKK1IL12BIL9MANFMDKNRTNPCSK5VEGFC
Genes (12): ACR APOE ASIP CRISP1 DKK1 IL12B IL9 MANF MDK NRTN PCSK5 VEGFC

Column: 41598_2022_9840_MOESM6_ESM.xlsx-KE-Upstream_Regulator
Caption: Supplementary Information 6
Genes (8): AMH BMP2 BMP4 CCR2 CNR1 EDN1 GH1 TNFSF15

Column: 41598_2022_9840_MOESM6_ESM.xlsx-Li-Upstream_Regulator
Caption: Supplementary Information 6
Genes (7): AMH BMP2 BMP4 CNR1 IL15 IL7 TNFRSF8

Column: 41598_2022_9840_MOESM2_ESM.xlsx-AD_434-Symbol; 41598_2022_9840_MOESM7_ESM.xlsx-AD-Symbol
Caption: Supplementary Information 2
Genes (370): AANAT ABCA7 ABCB8 ACADS ACR ACTA2 ACTG1 ACTN3 ADAM10 ADD1 ADH1A ADH5 ADPRH AFDN AGPAT1 AGRP AHR AIMP1 ALDH5A1 ALG14 ALPL ALX3 AMPD3 ANGPTL7 ANXA1 ANXA11 APEX1 API5 APLP1 APOE AQP4 AR ARHGAP25 ARHGAP6 ARR3 ASIC1 ASIP ASNS ASTN2 ATOX1 ATP13A2 ATP1B4 ATP2A3 ATP5F1B ATP7A ATXN1 AVPR1A BBOX1 BIN1 BTG2 BZW1 CALCB CAPNS1 CBY1 CEACAM1 CEBPD CENPI CEP250 CETN2 CHSY1 CLCN5 CLDN2 CLDN4 CLTC CLTCL1 CLU COBL COL2A1 COL4A1 COL7A1 COQ5 CP CPA2 CPNE7 CR1 CRIPTO3 CRISP1 CROCC CUBN CXCL1 CYP17A1 CYTH1 DBP DDAH1 DDX17 DGKE DGKI DHCR7 DKC1 DKK1 DLGAP1 DLST DLX3 DMRT1 DNAJB6 DNAJC2 DNM1 DOK3 DOK7 DOP1A DPAGT1 DPH1 DR1 DRC5 DRG1 DSG2 DSPP DTNA DTNB DTYMK DUSP1 DUSP2 ECD EEF1A1 EEF1A2 EIF3G ENO1 ERP44 ETNK1 EXO1 EYA4 FABP4 FADS1 FBXO11 FGF23 FHL3 FKBP5 FOLR1 FOSB FOXD1 FOXM1 FOXS1 FRAT2 FTSJ1 FURIN FUT3 FUT5 FUT7 FZD2 FZD5 G6PR GARS1 GCLC GPM6B GRHPR GSDME GSPT1 GSTA2 HDAC6 HIRA HLA-DPA1 HLA-DPB1 HLA-DQB1 HLA-G HMGCS1 HMGN2 HSD17B4 HSPB7 HTR3B ICAM3 IFI6 IFNA2 IL10RA IL12B IL9 INSL5 ITGA6 ITGB4 IVD KBTBD2 KCNE2 KDM3A KIFC3 KLK3 KMT2A KPTN KRT7 LAMB2 LAMB4 LEF1 LEP LHX9 LIG4 LIPG LIPH LMAN1 LMNB2 LPAL1 LPIN2 LRP4 LRP8 LRRFIP1 LTA4H LYAR LYL1 LZTS1 MAB21L1 MAD2L1 MAFG MAFK MANF MAOA MAP3K12 MAP4K1 MAPK13 MAT2B MC3R MCM3 MDFIC MDK MECOM MED12 MED14 MEP1A METTL1 MKNK2 MMP10 MSL3 MSN MSRA MSX1 MT1A MTERF1 MTMR10 MTMR7 MTR MTTP MXD1 MYCL MYH9 MYL11 NADSYN1 NCAM2 NDP NFE2L1 NIPSNAP2 NMI NPY2R NR2C1 NR4A2 NRTN NUP214 NUP42 NUP88 NXPH1 OMG OTX2 P4HA1 PADI4 PARP4 PAX7 PBX1 PCSK5 PCSK7 PDCD5 PFKM PGR PHB2 PIN4 PKIG PLAG1 PLXNA2 PMP22 PMS1 POLI POLRMT PORCN POU2AF1 POU5F2 PPIF PPP2CB PPP5C PREB PRKAG2 PRPF39 PRPF8 PURG R3HDM2 RANBP6 RBMXL2 RCL1 RECQL4 RELN RERE REV3L RHOG RHPN2 ROR1 RPGRIP1L RPL18A RPL36AL RPL7A RRM1 SCAMP1 SCN2A SCN5A SDHAF2 SEPHS1 SH2D1A SLC14A2 SLC22A14 SLC22A23 SLC25A46 SLC25A6 SLC28A2 SLC37A4 SLC6A14 SLC75A1 SMAD6 SMC3 SNRNP40 SORBS1 SPRY2 SRPK2 ST8SIA2 ST8SIA3 STT3A SUPT16H SYN2 SYT7 TBX21 TBX3 TCF19 TCF3 TCIRG1 TCL1B TCP11L1 TECTA THBS2 THOP1 THRA THY1 TIMM9 TIMP1 TLCD3B TLE1 TLK2 TMA16 TNFRSF1A TNNT3 TPH1 TPR TREH TRHDE TRIM25 TRPV1 TSC2 TSHZ1 TSN TUB TUSC2 UBE3A UBL3 UPK3A VAPB VEGFC VPS26B WAS WNT8A XG ZKSCAN1 ZKSCAN7 ZMYM2 ZNF12 ZNF205 ZNF24 ZNF275 ZNF32 ZNF41 ZP2

Column: 41598_2022_9840_MOESM2_ESM.xlsx-KE_629-Symbol; 41598_2022_9840_MOESM7_ESM.xlsx-KE-Symbol
Caption: Supplementary Information 2
Genes (543): AAAS AANAT ABAT ABCA2 ABCA4 ABCA5 ABCA7 ABCB8 ABCG1 ACADL ACAT2 ACLY ACR ACTA2 ACTG1 ACTN3 ACVR1B ADAM10 ADAM2 ADAM8 ADCY9 ADD1 ADH1A ADH1C ADH5 ADORA1 ADORA2B ADPRH ADRM1 AEBP1 AFDN AFF2 AGRP AHR AIMP1 AKT1 ALDH3A2 ALDH3B2 ALDH5A1 ALDOB ALDOC ALG14 ALPL ALX3 AMD1 AMELY AMPD1 AMPD3 ANGPTL7 ANP32A ANXA1 ANXA11 AP2B1 APEX1 API5 APOE AQP4 AR ARAF ARHGAP6 ARHGEF28 ARHGEF5 ARL1 ARR3 ARRB2 ASIC1 ASIP ASNS ASTN2 ATF1 ATOX1 ATP13A2 ATP1B1 ATP1B4 ATP5F1B ATP6V1B2 ATP7B ATXN1 AXL B4GAT1 BACH1 BAG1 BAX BBOX1 BBS5 BCL6B BIN1 BSN BTG2 BZW1 CABP5 CALCB CAPN2 CAPNS1 CAPZA1 CBY1 CEACAM1 CEBPD CENPI CEP250 CERS2 CETN2 CKS2 CLCN5 CLDN12 CLDN2 CLDN4 CLTCL1 CLU CNGA3 CNN3 COBL COL2A1 COL7A1 COPE COQ5 CP CPA2 CPEB3 CPNE6 CPNE7 CR1 CRIPTO3 CRISP1 CROCC CRYL1 CTNNB1 CTNS CUBN CXADR CXCL1 CXCL8 CYP17A1 CYP27B1 CYTH1 DBP DCLK1 DDX17 DHCR24 DHCR7 DKC1 DKK1 DLGAP1 DLST DLX3 DMRT1 DNAJA3 DNAJB6 DNAJC2 DNM1 DNM2 DOK3 DOK7 DOP1A DPAGT1 DPF3 DPH1 DRC5 DRG1 DRP2 DSG2 DTNA DTNB DTYMK DUSP1 DUSP2 ECD EEF1A1 EEF1A2 EIF3G EIF4E ENO1 ERP44 ESR2 ETFA ETNK1 EXO1 EYA4 FABP4 FADS1 FAF1 FAM216A FBXL4 FBXO11 FGF23 FGG FGR FKBP1B FKBP5 FLOT2 FMO1 FMO5 FOLR1 FOSB FOXD1 FOXM1 FRAT2 FRZB FTMT FTSJ1 FUCA2 FURIN FUT3 FUT5 FUT7 FYB1 FZD2 G6PR GAB1 GABRA4 GARS1 GCN1 GOT2 GPM6B GPR171 GRHPR GSDME GSPT1 GTF2H1 H2BC10 H3-4 H6PD HDAC6 HIRA HLA-DPA1 HLA-DPB1 HLA-DQB1 HLA-G HMGA1 HMGB3 HMGCS1 HMGN2 HSP90B1 HSPB7 HTR3B ICAM3 IFI6 IFNA2 IGFBP1 IGH IL10RA IL12B IL15 IL9 INMT INPP5A INPPL1 INS INSL5 IRF2 ITGA6 ITGB3BP ITGB4 ITK IVD KALRN KBTBD2 KCNE2 KCNH2 KCNJ6 KCNQ4 KDM3A KIFC3 KLF4 KLK3 KMT2A KRT6B KRT7 LBP LEF1 LEP LFNG LHX9 LIG4 LIPG LIPH LMAN1 LMNB2 LPAL1 LPL LRCH4 LRP4 LRP8 LRRFIP1 LSM6 LTA4H LUZP1 LYAR LYL1 LYPLA2 LZTS1 MAB21L1 MAD2L1 MAFG MAFK MAG MAGOH MAML3 MAN2A1 MANF MAOA MAP2K3 MAP4K1 MAPK13 MAPKAPK2 MAPT MC3R MDFIC MDH2 MDK MECOM MECP2 MED14 MEP1A METTL1 MFAP3L MFSD8 MGLL MKNK2 MMP10 MN1 MREG MSH2 MSL3 MSN MSRA MSRB2 MSX1 MT-CO3 MTERF1 MTMR7 MTR MTTP MXD1 MYCL MYH9 MYL11 NADSYN1 NAGA NAIP NCF4 NDP NDUFB7 NDUFB9 NEFL NELL1 NIPSNAP2 NKX3-2 NMI NOP14 NR2C1 NR4A2 NRG2 NRM NRTN NT5C NTF4 NTRK1 NUP88 NXN NXPH1 OMD OMG OR1R1 OTX2 OXA1L P2RY4 P4HA1 PADI4 PAK3 PARP4 PAX7 PBX1 PCGF2 PCSK2 PCSK5 PCSK7 PDCD5 PDGFRL PDHA2 PFKM PGLYRP1 PGM5 PGR PIK3CA PIN4 PITX2 PKIG PLAAT3 PLCL2 PLN PMP22 PMS1 PNMA3 POLI POLRMT POP1 PORCN POU2AF1 PPIF PPM1F PPP2CB PPP5C PREB PRKAG2 PRKAR2A PRKCG PRPF39 PSIP1 PSMD5 PTCH1 PURG R3HDM2 RANBP6 RBMXL2 RCL1 RECQL4 RELN RERE REV3L RFC5 RGL2 RHOG RPGRIP1L RPL24 RPL31 RPL36AL RPL7A RPS12 RPS17 RPS6KA3 RRBP1 SAE1 SARDH SCGB1A1 SCN2A SCX SDHAF2 SEC22C SEMA4B SEPHS1 SERINC3 SERPINA1 SF3A3 SH2D1A SLC17A5 SLC22A14 SLC22A23 SLC25A20 SLC25A46 SLC25A6 SLC27A3 SLC35A2 SLC37A4 SLC39A3 SLC6A14 SMAD6 SMAD9 SMC3 SNRNP40 SORBS1 SORBS3 SPEN SPRY2 SRPK2 ST8SIA2 ST8SIA3 STMN1 STT3A SUPT16H SYN2 TACSTD2 TANGO2 TBX21 TBX3 TBX5 TCF19 TCIRG1 TCL1B TCP11L1 TEK TERF2 TFEB TGFBR3 TGFBRAP1 TGM2 THBS2 THOP1 THRA THY1 TIMM9 TIMP1 TLCD3B TLE1 TLK2 TLN1 TMC6 TNFRSF1A TNFSF4 TNNT3 TPH1 TPR TRA2A TREH TRIM23 TRIP12 TRPV1 TSC2 TSHZ1 TSN TTR TUB TUBB4A TUFT1 TUSC2 UBE3A UBIAD1 UBL3 UNC13B UPK3A UQCRC2 USP12 VAPB VEGFC VPS26B WAS WNT9B WWP1 XCL1 XG YEATS4 ZFY ZKSCAN1 ZKSCAN7 ZNF12 ZNF205 ZNF24 ZNF275 ZNF32 ZNF462 ZNF90 ZP2 ZW10

Column: 41598_2022_9840_MOESM2_ESM.xlsx-Li_581-Symbol; 41598_2022_9840_MOESM7_ESM.xlsx-Li-Symbol
Caption: Supplementary Information 2
Genes (501): AAAS AANAT ABAT ABCA5 ABCA7 ABCB8 ABCG1 ACADL ACADS ACLY ACR ACTA2 ACTG1 ACTN4 ACVR1B ADAM11 ADAM2 ADCY6 ADD1 ADGRV1 ADH1A ADH1C ADH5 ADORA1 ADORA2B ADRM1 AFDN AFF2 AGRP AHR AIMP1 ALDH3A2 ALDH3B2 ALDH5A1 ALDOB ALDOC ALG14 ALPL ALX3 AMPD2 AMPD3 ANGPTL7 ANP32A ANXA11 API5 APLP1 APOE AQP2 AQP4 AQP7 ARAF ARHGAP25 ARHGAP26 ARHGAP6 ARHGEF28 ARR3 ARRB2 ASIC1 ASIP ASNS ASTN2 ATF1 ATOX1 ATP13A2 ATP1B1 ATP1B4 ATP5F1B ATP6V0A2 ATP7A ATP7B ATXN1 AUH AVPR1A BACH1 BAG1 BAX BBOX1 BBS5 BCL6B BIN1 BPHL BSN BTG2 BZW1 CALCB CAPNS1 CAPZA1 CBY1 CD68 CD96 CDC50A CDIP1 CEACAM1 CEBPD CENPI CERS2 CETN2 CHSY1 CLCN4 CLCN5 CLDN2 CLDN4 CLIP3 CLTC CLTCL1 CLU CNN3 COBL COG1 COL4A1 COQ5 CPEB3 CPNE7 CRISP1 CROCC CRYL1 CSF1R CTNS CXADR CXCL1 CXCL8 CYP17A1 CYP27B1 CYTH1 DBP DCLK1 DDAH1 DDX17 DGKE DGKI DHCR7 DKK1 DLST DLX3 DMRT1 DNAJA3 DNAJB6 DNAJC2 DNM1 DOCK1 DOK3 DOP1A DPAGT1 DPF3 DPH1 DPP4 DPT DRC5 DRG1 DRP2 DSG2 DTNA DTNB DTYMK DUSP2 DUSP3 DUSP8 DUT EEF1A1 EEF1A2 EIF3G EIF4E ENO1 ENTREP1 ERP44 ESR2 ETNK1 EXO1 EYA4 FABP4 FADS1 FBXL4 FBXO11 FGF23 FGFR1 FGR FHL3 FKBP1B FKBP3 FKBP5 FLI1 FLNB FLOT2 FMO1 FMO5 FOLR1 FOLR3 FOSB FOXD1 FOXM1 FOXS1 FRAT2 FTSJ1 FURIN FUT5 FUT7 FZD2 G6PR GABRA4 GARS1 GCLC GGA1 GJA1 GPR171 GSDME GSR GSTA2 HDAC6 HIRA HLA-DPA1 HLA-DPB1 HLA-DQB1 HLA-G HMGA1 HMGCS1 HMGN2 HSD17B4 HSPB7 HTR3B IFI6 IFNG IL10RA IL12B IL2RB IL9 INHBC INSL5 ITGA1 ITGA6 ITGB3BP ITGB4 ITK ITPKB ITSN2 IVD KBTBD2 KCNE2 KCNH2 KDM3A KIF3A KIF5A KIFC3 KLF4 KMT2A KPTN KRT31 KRT6B KRT7 LAMB2 LAMB4 LBP LEF1 LFNG LGALS3 LHFPL1 LHX9 LIG3 LIG4 LIPG LMAN1 LPAL1 LPIN2 LRP4 LRP6 LRP8 LRRFIP1 LSAMP LTA4H LY6H LYAR LYL1 LZTS1 MAB21L1 MAD2L1 MAFG MAFK MAG MAML3 MANF MAP2K3 MAP4K1 MAPK13 MAPKAPK2 MAPT MC3R MCM3 MDFIC MDH2 MDK ME1 MECOM MED12 MED14 MEP1A METTL1 MFAP3L MGLL MKNK2 MMP10 MN1 MSH2 MSL3 MSN MSRA MSX1 MT1A MT2A MTA2 MTERF1 MTMR10 MTR MTTP MUC12 MYCL MYL11 NAIP NCF4 NDP NIPSNAP2 NMI NODAL NOVA1 NR2C1 NR4A2 NRG2 NRTN NTF4 NUP42 NUP88 NXPH1 OMG OPRK1 OTX2 OXA1L P2RY4 P4HA1 PADI4 PAX7 PAX8 PBX1 PCSK2 PCSK5 PCSK7 PDCD5 PDE1C PDE6H PDGFRL PDHX PDYN PDZRN4 PFKM PGLYRP1 PHLDA2 PIAS2 PIK3CA PIN4 PLAAT3 PLCH2 PLCL2 PLEKHO1 PMP22 PMS1 PNMA3 POLI POLRMT POP1 PORCN POU2AF1 PPIF PPM1F PPP2CB PPP5C PREB PRKAG2 PRKAR2A PRPF8 PTCH1 PURG PYGB RANBP6 RB1CC1 RBMXL2 RCL1 RECQL4 REG1B RELN RERE REV3L RFC5 RHOG RHPN2 ROR1 RPGRIP1L RPL18A RPL36AL RPL7A RPL8 RPS12 RPS20 RPS23 RPS28 RPS6KA3 SCARB1 SCN2A SCX SEC22C SEPHS1 SERPINA1 SF3A3 SH2D1A SIM1 SIRPA SLC17A5 SLC1A5 SLC22A14 SLC22A23 SLC25A46 SLC28A2 SLC31A2 SLC35A2 SLC37A4 SLC4A1 SLC6A14 SMAD6 SMAD9 SORBS1 SORBS3 SRPK2 ST8SIA2 ST8SIA3 STAG1 STT3A SUPT16H SYN2 SYN3 SYNGR2 SYT7 TACSTD2 TANGO2 TAT TBX21 TBX5 TCF19 TCF3 TCIRG1 TCL1B TCP11L1 TECTA TERF2 TFEB TGFB3 TGM2 THOP1 THRA TIMM13 TIMM9 TIMP1 TLCD3B TLK2 TLN1 TMA16 TNFRSF1A TNFSF4 TNNT3 TOP1 TPH1 TPR TPST2 TREH TSC2 TSHZ1 TUB TUSC2 TWIST1 U2AF2 UBL3 UCN UPK3A VAPB VEGFC VPS26B WAS WNT8A XCL1 XG YKT6 ZKSCAN7 ZMYM2 ZMYM6 ZNF12 ZNF24 ZNF275 ZNF292 ZNF32 ZNF41 ZNF462 ZNF629 ZNF664 ZNF84 ZNF93 ZP2

Column: 41598_2022_9840_MOESM2_ESM.xlsx-Pso_738-Symbol; 41598_2022_9840_MOESM7_ESM.xlsx-Pso-Symbol
Caption: Supplementary Information 2
Genes (623): AANAT ABAT ABCA2 ABCA5 ABCA7 ABCB8 ACADS ACADVL ACLY ACP3 ACR ACTB ACTG1 ACTN1 ACTN3 ACTN4 ACYP1 ADAM10 ADAM11 ADARB2 ADD1 ADD3 ADGRV1 ADH1C ADH5 ADORA2B ADRA1B AFDN AGPAT1 AGRP AHR AIMP1 AKAP17A AKT1 ALDH3A2 ALDH5A1 ALDOC ALG14 ALPL ALX3 AMD1 AMPD1 AMPD2 AMPD3 ANAPC1 ANGPTL7 ANXA1 AP2B1 AP4S1 APIP APLP1 APOD APOE AQP4 AQP7 ARHGAP25 ARHGAP26 ARHGEF1 ARHGEF5 ASIC1 ASIP ATP13A2 ATP1B4 ATP2A3 ATP5F1B ATP6V0A2 ATP7A ATP7B AUH AUP1 AVPR1A AXL B4GAT1 BAG1 BAX BBOX1 BBS5 BCAT2 BIN1 BMP6 BNIP3L BSN BTG2 BZW1 C1R CA5B CABP5 CANX CAPN2 CAPNS1 CBY1 CCR5 CD101 CD68 CD96 CDC50A CEACAM1 CENPI CEP250 CETN2 CHSY1 CLCN4 CLCN5 CLDN2 CLDN4 CLIC2 CLTC CLTCL1 CNGA3 COIL COL2A1 COL4A1 COPE COQ5 COQ8B COX5A COX7A2L CP CPA2 CPNE6 CR1 CRISP1 CRYBA1 CRYL1 CSRP2 CTNS CTSB CUBN CUL5 CXCL1 CXCL8 CYP17A1 CYP27B1 CYP2C19 CYTH1 DBP DCLK1 DCTN2 DDAH1 DDX17 DDX46 DHCR24 DHCR7 DHFR2 DIAPH2 DKC1 DKK1 DLGAP1 DLST DLX1 DLX3 DMRT1 DNAJB6 DNAJC2 DNM1 DNM2 DOK3 DOK7 DOP1A DPAGT1 DPF3 DPH1 DR1 DRC5 DRG1 DRP2 DSPP DTNA DTNB DTYMK DUSP1 DUSP2 DUSP3 DUSP8 DUT DYSF ECD EEF1A1 EEF1A2 EIF3G ENO1 ENTREP1 EPHA2 EPM2A ERP44 ESR2 ETFA ETNK1 ETS2 EXO1 EXOSC8 EYA4 EZR FABP4 FADS1 FAF1 FAM216A FBXO11 FGFR4 FHL3 FIGLA FKBP5 FLNB FMO1 FMO3 FMO5 FOLH1 FOLR1 FOLR3 FOSB FOXD1 FRAT2 FRG1 FTSJ1 FUCA1 FUT5 FUT7 FYB1 FZD5 GABPB1 GABRB1 GARS1 GCLC GGA1 GPER1 GPM6B GRHPR GSR GSTA2 H3-4 H3C15 HAPLN3 HDAC6 HLA-DPA1 HLA-DPB1 HLA-DQB1 HLA-DRB1 HLA-DRB3 HLA-DRB5 HLA-G HMGCS1 HMGN2 HNRNPA0 HNRNPUL1 HSD17B4 HSP90B1 HSPB7 HTR3A HTR3B IFI6 IFNA2 IFT27 IGFBP1 IGH IGL IL10RA IL12B IL15 IL2RB IL9 INHBC INMT INPP5A INPPL1 INSL5 IRX5 ISCA1 ITGA11 ITGA6 ITGB3BP ITGB4 ITM2A ITM2B ITSN2 IVD KCNB1 KCNE2 KCNH2 KCNJ6 KCNQ4 KDM3A KIF1A KIF3A KIF5A KIFC3 KLF4 KLK3 KMT2A KPTN KRT6B KRT7 LAMA3 LAMA5 LAMB2 LAMB4 LBP LDHA LEF1 LEP LEPR LFNG LGALS3 LHX9 LIMK1 LIPC LIPH LMAN1 LMNB2 LPAL1 LPIN2 LPL LRP2 LRP4 LRP8 LRRFIP1 LSAMP LSS LTA LTA4H LTBP4 LUZP1 LY6H LYAR LYPLA1 LZTS1 MAB21L1 MAFG MAFK MAG MAGOH MANF MAP2K3 MAP4K1 MAPK13 MAPT MC3R MDFIC MDK ME1 MECOM MECP2 MED12 MED14 MEF2C MEP1A MFAP3L MGLL MGST1 MIEF1 MKNK2 MMP10 MSH2 MSL3 MSRA MSRB2 MSX1 MT-CO3 MT1A MT2A MTA2 MTERF1 MTMR10 MTMR7 MTR MTTP MUC12 MYCL MYH9 NADSYN1 NAGA NAIP NCAM2 NCF4 NCOA2 NDP NDUFB7 NEFL NELL1 NEU2 NIPSNAP2 NMI NOVA1 NPR2 NPY2R NR2C1 NR4A2 NRG2 NRM NRTN NT5C NTF4 NUP214 NUP42 NUP88 NXN OMG OR6B1 OSMR OTX2 OXA1L P2RY4 P4HA1 PADI2 PADI4 PANK2 PARP4 PAX7 PAX8 PBX1 PCSK2 PCSK5 PCSK7 PDCD10 PDCD5 PDGFRL PDHA2 PDHX PDK3 PDZRN4 PFKL PFN2 PGM5 PGR PHB2 PHLDA2 PHOX2A PIN4 PKIG PLAG1 PLCH2 PLG PLN PLXNA2 PMP22 PMS1 PNMA2 POLI POLR2G POLRMT PORCN POU5F1 POU5F2 PPIF PPM1F PPP2R5B PPP5C PRKAG2 PRKCG PRPF39 PRPF8 PRY PSMD5 PTER PURG R3HDM2 RB1CC1 RBMXL2 RCL1 REG1B RELN RERE REV3L RFC5 RHOA RHPN2 ROR1 RPGRIP1L RPL18A RPL28 RPL31 RPL7A RPL8 RPS12 RPS17 RPS20 RPS23 RPS25 RPS28 RRBP1 RRM1 RUNX3 SAE1 SCARB1 SCGB1A1 SCN2A SCN5A SCX SCYL1 SDHAF2 SEC61B SEPHS1 SH2D1A SH3KBP1 SLC14A2 SLC16A3 SLC16A6 SLC22A14 SLC22A23 SLC25A46 SLC27A3 SLC28A2 SLC31A2 SLC35A2 SLC37A4 SLC39A3 SLC4A1 SLC6A14 SLC75A1 SMAD6 SMAD9 SMC3 SNRNP40 SORBS3 SOST SPEN SRPK2 SRPX2 ST8SIA2 ST8SIA3 STMN1 STS STT3A STXBP5 SULT4A1 SUPT16H SYN2 SYN3 SYNJ2BP SYT7 TACR2 TACSTD2 TAT TBX1 TBX10 TBX3 TBX5 TCF19 TCF3 TCIRG1 TECTA TEK TFEB TGFB3 TGFBRAP1 TGM2 THBS2 THOP1 THRA THY1 TIMM9 TIMP1 TIMP2 TINAG TLCD3B TMA16 TMPO TMSB4Y TNFRSF1A TNFSF4 TNNT2 TNNT3 TOP1 TPH1 TPST2 TRA2A TREH TRHDE TRHR TRPV1 TSC2 TSHZ1 TSHZ2 TSN TTK TTR TUB TUBB2A TUBB4A TUFT1 TUSC2 U2AF1L4 U2AF2 UBB UBE3A UBIAD1 UBL3 UGT2B17 UNC13B UPK3A UQCRC2 USF1 USP12 USP2 VEGFC VEGFD VPS13B VPS26B WAS WNT2 WNT8A WWP1 XG ZAP70 ZFP14 ZFP2 ZFPM2 ZFY ZIC3 ZKSCAN1 ZMYM2 ZMYM6 ZNF12 ZNF205 ZNF215 ZNF24 ZNF275 ZNF292 ZNF32 ZNF432 ZNF664 ZP1 ZRSR2 ZW10

Column: 41598_2022_9840_MOESM2_ESM.xlsx-Common_238-ID
Caption: Supplementary Information 2
Genes (218): AANAT ABCA7 ABCB8 ACR ACTG1 ACTN1 ACTN3 ACTN4 ACYP1 ADAM10 ADAM11 ADD1 ADH5 AFDN AGRP AHR AIMP1 ALDH5A1 ALG14 ALPL ALX3 AMD1 AMPD1 AMPD2 AMPD3 ANGPTL7 APOE AQP4 ASIC1 ASIP ATP13A2 ATP1B4 ATP5F1B BBOX1 BIN1 BTG2 BZW1 CAPNS1 CBY1 CEACAM1 CENPI CETN2 CLCN5 CLDN2 CLDN4 CLTCL1 COL2A1 COL4A1 COQ5 CRISP1 CXCL1 CYP17A1 CYTH1 DBP DDX17 DHCR7 DKK1 DLST DLX3 DMRT1 DNAJB6 DNAJC2 DNM1 DOK3 DOP1A DPAGT1 DPH1 DRC5 DRG1 DTNA DTNB DTYMK DUSP2 EEF1A1 EEF1A2 EIF3G ENO1 ERP44 ETNK1 EXO1 EYA4 FABP4 FADS1 FBXO11 FKBP5 FOLR1 FOSB FOXD1 FRAT2 FTSJ1 FUT5 FUT7 HDAC6 HLA-DPA1 HLA-DPB1 HLA-DQB1 HLA-G HMGCS1 HMGN2 HSPB7 HTR3B IFI6 IL10RA IL12B IL9 INSL5 ITGA6 ITGB4 IVD KCNE2 KDM3A KIFC3 KMT2A KRT7 LEF1 LHX9 LMAN1 LPAL1 LRP4 LRP8 LRRFIP1 LTA4H LYAR LZTS1 MAB21L1 MAFG MAFK MANF MAP4K1 MAPK13 MC3R MDFIC MDK MECOM MED14 MEP1A MKNK2 MMP10 MSL3 MSRA MSX1 MTERF1 MTR MTTP MYCL NDP NIPSNAP2 NMI NR2C1 NR4A2 NRTN NUP88 OMG OTX2 P4HA1 PADI4 PAX7 PBX1 PCSK5 PCSK7 PDCD5 PIN4 PMP22 PMS1 POLI POLRMT PORCN PPIF PPP5C PRKAG2 PURG RBMXL2 RCL1 RELN RERE REV3L RPGRIP1L RPL7A SCN2A SEPHS1 SH2D1A SLC22A14 SLC22A23 SLC25A46 SLC37A4 SLC6A14 SMAD6 SRPK2 ST8SIA2 ST8SIA3 STT3A SUPT16H SYN2 TCF19 TCIRG1 THOP1 THRA TIMM9 TIMP1 TLCD3B TNFRSF1A TNNT3 TPH1 TREH TSC2 TSHZ1 TUB TUSC2 UBL3 UPK3A VEGFC VPS26B WAS XG ZNF12 ZNF24 ZNF275 ZNF32

Column: 41598_2022_9840_MOESM2_ESM.xlsx-Common_238-Symbol
Caption: Supplementary Information 2
Genes (219): AANAT ABCA7 ABCB8 ACR ACTG1 ACTN1 ACTN3 ACTN4 ACYP1 ADAM10 ADAM11 ADD1 ADH5 AFDN AGRP AHR AIMP1 ALDH5A1 ALG14 ALPL ALX3 AMD1 AMPD1 AMPD2 AMPD3 ANGPTL7 APOE AQP4 ASIC1 ASIP ATP13A2 ATP1B4 ATP5F1B BBOX1 BIN1 BTG2 BZW1 CAPNS1 CBY1 CEACAM1 CENPI CETN2 CLCN5 CLDN2 CLDN4 CLTCL1 COL2A1 COL4A1 COQ5 CRISP1 CXCL1 CYP17A1 CYTH1 DBP DDX17 DHCR7 DKK1 DLST DLX3 DMRT1 DNAJB6 DNAJC2 DNM1 DOK3 DOP1A DPAGT1 DPH1 DRC5 DRG1 DTNA DTNB DTYMK DUSP2 EEF1A1 EEF1A2 EIF3G ENO1 ERP44 ETNK1 EXO1 EYA4 FABP4 FADS1 FBXO11 FKBP5 FOLR1 FOSB FOXD1 FRAT2 FTSJ1 FUT5 FUT7 GARS1 HDAC6 HLA-DPA1 HLA-DPB1 HLA-DQB1 HLA-G HMGCS1 HMGN2 HSPB7 HTR3B IFI6 IL10RA IL12B IL9 INSL5 ITGA6 ITGB4 IVD KCNE2 KDM3A KIFC3 KMT2A KRT7 LEF1 LHX9 LMAN1 LPAL1 LRP4 LRP8 LRRFIP1 LTA4H LYAR LZTS1 MAB21L1 MAFG MAFK MANF MAP4K1 MAPK13 MC3R MDFIC MDK MECOM MED14 MEP1A MKNK2 MMP10 MSL3 MSRA MSX1 MTERF1 MTR MTTP MYCL NDP NIPSNAP2 NMI NR2C1 NR4A2 NRTN NUP88 OMG OTX2 P4HA1 PADI4 PAX7 PBX1 PCSK5 PCSK7 PDCD5 PIN4 PMP22 PMS1 POLI POLRMT PORCN PPIF PPP5C PRKAG2 PURG RBMXL2 RCL1 RELN RERE REV3L RPGRIP1L RPL7A SCN2A SEPHS1 SH2D1A SLC22A14 SLC22A23 SLC25A46 SLC37A4 SLC6A14 SMAD6 SRPK2 ST8SIA2 ST8SIA3 STT3A SUPT16H SYN2 TCF19 TCIRG1 THOP1 THRA TIMM9 TIMP1 TLCD3B TNFRSF1A TNNT3 TPH1 TREH TSC2 TSHZ1 TUB TUSC2 UBL3 UPK3A VEGFC VPS26B WAS XG ZNF12 ZNF24 ZNF275 ZNF32

Column: 41598_2022_9840_MOESM8_ESM.xlsx-AD-Symbol
Caption: Supplementary Information 8
Genes (44): ACR AGRP AIMP1 ANGPTL7 APLP1 APOE ASIP CALCB COL2A1 COL4A1 COL7A1 CP CPA2 CRISP1 CXCL1 DKK1 DOK7 DSPP FGF23 IFNA2 IL12B IL9 INSL5 KLK3 LAMB2 LEP LIPG LIPH LRP4 MANF MDK MMP10 NDP NRTN NXPH1 PCSK5 RELN SDHAF2 TECTA THBS2 TIMP1 VEGFC WNT8A ZP2

Column: 41598_2022_9840_MOESM8_ESM.xlsx-KE-Symbol
Caption: Supplementary Information 8
Genes (58): ACR AGRP AIMP1 AMELY ANGPTL7 APOE ASIP CALCB COL2A1 COL7A1 CP CPA2 CRISP1 CXCL1 CXCL8 DKK1 DOK7 FGF23 FGG FRZB FUCA2 IFNA2 IGFBP1 IL12B IL15 IL9 INS INSL5 KLK3 LEP LIPG LIPH LRP4 MANF MDK MMP10 NDP NELL1 NRG2 NRTN NTF4 NXPH1 OMD PCSK2 PCSK5 PNMA3 RELN SCGB1A1 SDHAF2 SERPINA1 THBS2 TIMP1 TNFSF4 TTR VEGFC WNT9B XCL1 ZP2

Column: 41598_2022_9840_MOESM8_ESM.xlsx-Li-Symbol
Caption: Supplementary Information 8
Genes (50): ACR AGRP AIMP1 ANGPTL7 APLP1 APOE ASIP CALCB COL4A1 CRISP1 CXCL1 CXCL8 DKK1 DPT FGF23 FOLR3 IFNG IL12B IL9 INHBC INSL5 LAMB2 LGALS3 LIPG LRP4 MANF MDK MMP10 NDP NODAL NRG2 NRTN NTF4 NXPH1 PCSK2 PCSK5 PDYN PNMA3 REG1B RELN SERPINA1 TECTA TGFB3 TIMP1 TNFSF4 UCN VEGFC WNT8A XCL1 ZP2

Column: 41598_2022_9840_MOESM8_ESM.xlsx-Pso-Symbol
Caption: Supplementary Information 8
Genes (71): ACP3 ACR AGRP AIMP1 ANGPTL7 APLP1 APOD APOE ASIP BMP6 C1R COL2A1 COL4A1 CP CPA2 CRISP1 CXCL1 CXCL8 DKK1 DOK7 DSPP FOLR3 HAPLN3 IFNA2 IFT27 IGFBP1 IL12B IL15 IL9 INHBC INSL5 KLK3 LAMA3 LAMA5 LAMB2 LEP LGALS3 LIPC LIPH LRP4 LTA LTBP4 MANF MDK MMP10 NDP NELL1 NRG2 NRTN NTF4 PCSK2 PCSK5 PLG REG1B RELN SCGB1A1 SDHAF2 SOST TECTA TGFB3 THBS2 TIMP1 TIMP2 TINAG TNFSF4 TTR VEGFC VEGFD WNT2 WNT8A ZP1

Column: 41598_2022_9840_MOESM8_ESM.xlsx-Common-Symbol
Caption: Supplementary Information 8
Genes (22): ACR AGRP AIMP1 ANGPTL7 APOE ASIP CRISP1 CXCL1 DKK1 IL12B IL9 INSL5 LRP4 MANF MDK MMP10 NDP NRTN PCSK5 RELN TIMP1 VEGFC
